Paper: PMC10774597
Source: Rummagene, which extracts columns of genes from supplementary tables. Genes are given as human symbols even where the study used another organism, and not in the table's order.

Column: main.nxml--Yeast_TRAPP_Subunit
Caption: research in neurology. Summaries of TRAPPC subunits associated with cardiovascular diseases are listed in **Table 2**  Notable TRAPPC Subunits Summarized With Associated Cardiovascular and Nervous System DisordersTRAPPC1TRAPPC6ATRAPPC9TRAPPC11TRAPPC12TRAPPC13
Genes (9): TRAPPC11, TRAPPC12, TRAPPC10, TRAPPC2L, TRAPPC5, TRAPPC13, TRAPPC4, TRAPPC3, TRAPPC14

Column: main.nxml--TRAPPC_Subunit
Genes (6): TRAPPC11, TRAPPC9, TRAPPC12, TRAPPC6A, TRAPPC13, TRAPPC1
